Source: Rummagene, which extracts columns of genes from supplementary tables. Genes are given as human symbols even where the study used another organism, and not in the table's order.

Genes (71): AMBRA1 ATG13 ATG14 ATG2A ATG2B ATG3 ATG4B ATL3 ATXN3 BCL2L13 BECN1 BIRC5 BNIP3 BNIP3L CALCOCO2 CALR CBL CCPG1 CLTC CTNNB1 DVL2 E2F3 FKBP8 FUNDC1 FYCO1 GOSR1 JMY MAPK15 MAPK8IP1 MET MUL1 NBR1 NLRX1 NUFIP1 OPTN PEBP1 PHB2 PIK3C3 PJVK PLEKHM1 PML PNPLA2 RB1CC1 RETREG1 RTN3 SCN5A SEC62 SHC1 SPRED2 SQSTM1 STBD1 STX17 STX19 STX3 STX4 STX6 TAX1BP1 TBC1D15 TBC1D17 TBC1D25 TEX264 TOLLIP TP53INP1 TP53INP2 TRAF6 TRIM5 ULK1 ULK2 VAMP7 VTI1A WDFY3
Column: 41467_2021_23539_MOESM4_ESM.xlsx-Training_data_set-Gene_name
Caption: From the literature, we manually collect **1**  Supplementary Data 1

Genes (144): ABCC1 ACBD5 ALK AMBRA1 ATAD3A ATG2B ATG4A ATG4B ATG5 ATG9A ATM ATR BID BRAF CACNA1H CAPN10 CASP8 CBFB CCDC88A CERS6 CFLAR CHUK CLCN3 COPA CRTAM CXCR4 CYBB DAPK1 DNASE2 EGFR EHMT2 EIF2AK3 EIF4G1 EPHA3 EPHB2 ERCC6 ERN1 EXOC2 F7 FCGR3B FN1 FUNDC1 GAPDH GPLD1 GRID2 HAT1 HERPUD1 HSPG2 IFNAR1 IFNB1 IRS1 KDR KEAP1 KL LRRK2 MACF1 MAP1B MAP1S MCOLN1 MTMR14 MTMR3 MTMR8 MTMR9 MTOR MYH1 MYH11 MYH6 NAA25 NCOR1 NLRC4 NLRP3 NOD2 NOS2 NPEPPS OPTN PCDH17 PDE5A PDGFRA PEBP1 PEX5 PFKFB3 PFN1 PGRMC1 PICALM PIK3C2A PIK3CG PIKFYVE PLD2 PPP1R13L PRKACA PRKCB PRKD3 PRKDC PRLR PTCH2 RAB3GAP2 RAPGEF3 RHOA RHOT1 RICTOR RPTOR RRM2 SGPP1 SKP2 SLC16A7 SLC6A14 SMAD4 SNX30 SNX4 SORT1 SPG11 SPHK2 SPNS1 STAT1 STAT3 STBD1 STK36 SUPT20H TBC1D15 TBC1D17 TBC1D25 TBC1D7 TECPR1 TECPR2 TET2 TGFBR1 TLR4 TNFAIP3 TNFSF12 TP53INP2 TPP1 TRPM3 TRPM8 TSC2 UCP1 UGCG UTRN UVRAG VPS16 VPS39 WDR6 WWOX XPO1 ZFYVE26
Column: 41467_2021_23539_MOESM7_ESM.xlsx-Individual-Gene_Name
Caption: To analyze the associations of the 1**4**  Supplementary Data 4

Genes (193): ACADSB ACTG1 ADAR ADGRB2 AFMID AGPAT3 AKAP12 AKAP8L ALDOC ANGPTL4 ANKZF1 ARHGAP29 ARID1A ARID1B ATN1 ATXN2L BCLAF1 BICDL1 BLVRB BNIP3 BNIP3L C8orf82 CANX CAPN15 CAV1 CCAR1 CCDC6 CD9 CHD4 CHPF CKB CLDN7 CNDP2 CPA4 CPM CPNE1 CREBBP CTCF CTIF CTSB CUL4A CYP24A1 DIDO1 DKK1 DNAJA1 EDC4 EGLN3 EIF2AK2 EIF4G2 ENO2 EPAS1 EREG ERO1A ETV1 FAM120A FAM162A FAM174C FGFR3 FHL1 FUS FYN GALNT3 GEMIN4 GNAI1 GRWD1 H2AX H3-3B HDAC5 HK1 HMGA1 HNRNPA0 HNRNPF HNRNPR HSPH1 HTR7 HYOU1 IBA57 ICAM5 ID1 IER5 INSIG2 IPO5 ITGB4 ITM2C JPT2 KEAP1 KHSRP KIF3B KLF2 KLK10 KMT2D LARP1 LDHA LGALS1 LMNB1 LTBR MAPK1IP1L MBD3 MDGA1 METTL13 MGLL MKX MOSPD1 MPP7 MTCL2 MXI1 NAB2 NBN NCLN NCOA5 NDRG1 NDST1 NECTIN3 NFKB1 NOVA2 NRIP1 NSMAF OLFML2A OTUD4 P2RY11 P4HA1 PCF11 PCNT PCNX3 PDE4B PDGFA PGAM5 PGD PGK1 PITPNB POLR1A POLR3H PPL PPP1CA PRKACB PRPF8 PSPC1 PTGS1 PTPRK PTPRU QRICH2 RAB3D RAB6B RALGPS2 RBM14 RCN1 RGS10 RHPN2 RPL11 RPL12 RPL31 RPRD2 RPS18 RSPH3 S100A11 SACK1H SACS SAFB SAT1 SCAF8 SEC16A SEC61A1 SETD1B SF1 SFPQ SIK1 SLC4A2 SLC6A6 SPATS2 SPR SRCAP SRRM2 SRSF1 SRSF8 SVIP TAF9B TBX18 TLCD3A TM2D2 TMEM43 TMPO TRIM25 TRRAP TTLL3 UBAP2L USP22 WDR6 YWHAG ZC3H7B ZIC5 ZMYND11 ZNF516 ZNF664
Column: 41467_2021_23539_MOESM10_ESM.xlsx-Supplementary_Data_7-Unnamed_1
Caption: gene expression profiles of shSTBD1/plvx neo, shSTBD1/WT, and shSTBD1/W203C cells using RNA-seq (Supplementary Data **7**)  Supplementary Data 7

Genes (11): AKT1 ALDOA ALDOC DLD ENO2 HK1 LDHA MYC NFKB1 PFKP PGK1
Column: 41467_2021_23539_MOESM14_ESM.xlsx-Fig5-Unnamed_0

Genes (11): ALDOA ALDOC DLD ENO2 GAA HK1 LDHA PFKP PGK1 STBD1 TUBB
Column: 41467_2021_23539_MOESM12_ESM.xlsx-Supplementary_Data_9-Supplementary_Data_9_Primers_used_in_qRT-PCR
Caption: the 2−ΔΔCT method. All primers used are synthesized from Sangon Biotech (Shanghai, Supplementary Data **9**)  Supplementary Data 9

Paper: PMC8166871
